Paper: PMC12839140
Source: Rummagene, which extracts columns of genes from supplementary tables. Genes are given as human symbols even where the study used another organism, and not in the table's order.

Column: ijbsv22p1496s1.pdf-5-Primer_name
Genes (9): CDKN2A, COL3A1, GAPDH, GCLM, HMOX1, IL6, JAK2, MMP9, SOCS1
